Paper: PMC12678582
Gene lists read by software from the paper's tables and supplementary files (Rummagene). Names were converted to human gene symbols, whatever the organism studied; row order is not kept.

Column: 41698_2025_1153_MOESM1_ESM.pdf-10-Antibody
Genes (7): ZNF217 KRT7 TWIST1 SNAI1 PAX8 ZEB1 VCAM1

Column: 41698_2025_1153_MOESM5_ESM.xlsx-Sheet1-Common_genes_between_OVCA420-ZNF217_and_MCF7_157_965_1122
Genes (1113): ATP8B2 SLC27A2 PTPN11 LBH GRB10 SACK1A CCDC14 SCNN1A COL7A1 RRM2 RHOF THSD4 CCDC69 PCOLCE2 POLR3B ME3 UCK2 MARK1 FAT4 MERTK GJA1 UGT2B15 PCCB PDE4DIP ABL2 RABEP2 CDCA7 VEGFA EFNA5 TMED10 ERC2 POU2F3 SPRED1 GAB2 CA8 ALOXE3 SPRY4 TP53INP1 EYS ARHGEF10 MEIS2 RASGRP1 PFKFB3 CLU MPZL3 KRCC1 TMPRSS13 UBASH3B STK3 INSIG1 MTMR11 EIF2S2 KLF5 PRKCD B3GNT2 PTAFR IER5 BLTP1 RUSC2 ICA1 HECTD1 EPHB3 PRSS23 EREG GEM EIF2AK3 RNF19A OSBPL10 EGFR MYBL2 COX10 DAPK2 TBC1D8 JAG2 FANCA AGAP1 TCHH IER3 PARD6B COG3 SPARC TTC9 DUSP6 DUSP4 QSOX1 MTHFD1L MISO1 TPBG CCN5 ACMSD RGS16 CACNA1D KIAA1958 ACOX1 SYT11 BLTP3A N4BP3 SMAD7 SEC14L2 ABLIM3 CCL17 FBN2 ITGB1 ANG DSG1 ALDH1L1 KCNMA1 TES PDZK1 ESR2 SH3GL3 TCP11L2 PPM1L COBL HSPA5 INCENP S100A10 FMO5 KMO IFRD1 PDIA4 ZNF782 CPEB4 PLEKHM3 KANK1 UCP2 ERAP2 DDIT3 ID3 EPB41L4A MFAP3L HDLBP HES1 SPATA1 CRY1 SGPP2 SORCS2 GCM1 SMOX FLYWCH1 AFAP1L2 SLCO3A1 PRKCH TLE1 CITED4 SMAD6 ANKRD36B FGF1 B3GNT3 PRSS16 KPNA2 ARRB1 SLC25A10 SIAH2 LIPG APBB2 RNASET2 FUT1 TRPV6 PADI1 CDV3 ITGA6 IMPACT XBP1 NFIL3 TMPRSS11F SLC7A2 RAPGEF3 MAP3K9 NADSYN1 MEIS1 FMO4 RND3 CA2 GDPD5 TRIM25 DCUN1D3 SPRYD3 IGFBP3 CENPF CACNA1S ACSL6 FAM20B RBP1 NECAB2 ADAM17 GALNT14 SLC16A5 GPNMB LCP1 MCTP2 CD22 PGM2L1 RBM18 ASAP2 SLC9A3 HNRNPM KCTD15 SMYD2 SLC2A5 PRKAR1B CLCN3 AGFG1 LEKR1 CREG2 MBOAT2 PDLIM3 RHBG PLCD3 AOPEP VEGFB NELL2 PTGER4 PTPN14 SULF2 RHOV MAP2K5 CYB5D2 IL15 ASPH SERTAD2 GDF15 CACNG4 FZD7 CNNM4 WDR91 ZHX2 STAM TAMALIN CYP1B1 CSNK1A1 PLA2G10 DNAJC22 NGF PTP4A1 SMAD1 DSC3 TXNRD1 SPOCD1 GLCE AMOTL1 INHBA CLPB FAM135A BMPR1B IGFL1 RAI14 PDE4D HSPG2 STON2 NIBAN1 SYNM IMP3 SCG5 PDIA5 EIF4B AGTPBP1 SLC7A8 SIPA1L3 S100A9 BACE2 LRRC8D SPAG17 HMGB1 YPEL2 EML5 CDA KIAA1614 CLDN12 FER1L6 CDC42SE2 AP1S3 SACK1B HSPA9 NMNAT2 NAV3 TGFA MYO5B PCDH9 AKAP6 PIK3R2 CLSPN SIVA1 INO80 NRIP1 PCDH1 SNRPF CENPK DUSP16 NR2F2 RASSF5 SLC29A3 LRRFIP1 CDS1 TMTC2 NCAM2 KIF2C WASF3 ACP3 NDUFB3 MYC SNAP25 HABP2 TMOD1 SEC24D LBR ZFPM2 USP40 POU5F1 LAMB4 TEAD1 TCF7 SULF1 FMN1 NPC1 ABCC1 ZNF704 ESYT1 P2RY6 PRKAG2 DUSP5 ST3GAL1 CA13 MEF2D PIM1 EDEM1 PLEKHG3 HK2 MN1 LRRC69 ZFPM1 ZFAND3 HBS1L COL9A3 DGAT2 DDB2 ODAD1 ACBD3 PRR15 RNF19B NKAIN4 CELSR2 ALDH7A1 KCNS3 SLC28A1 SCD5 RANBP17 STK39 STK40 PARD3B JMY LGALS3 IL1B WWOX CTSH FEM1B ZC3H6 SLFN5 GOT1 CBR3 TPM1 FGD3 IFI6 DIRAS2 HOMER1 ARLN FHDC1 SHB COL9A2 DEDD2 SLC20A1 ID2 SLC39A6 ADAP1 EPS8L3 NT5DC3 AMOTL2 ZDHHC14 ATP1A2 TMEM117 NR4A3 MGLL TNNI1 ALOX5AP LRGUK PDZD8 LAPTM5 SLC7A5 SP4 SLC25A33 FTH1 SESN1 ATP2C2 PPP1R15B TIPE3 RILPL2 EPPK1 BACH1 SUOX VWA1 RAPH1 HSPA13 PLK2 CORO2A TMC5 RELL1 NFASC CYP4F8 ETNK2 FABP5 ANXA4 IL1A IBTK TMEM140 RASAL1 PLK1 NFE2L2 ZNF117 CXXC4 EYA2 JDP2 SEC63 SND1 EEIG2 CLIC4 EFEMP1 COXFA4L2 ATP2B1 LRRCC1 HSPH1 TGFB2 ADK CCDC88A XKR9 RHOD WDFY1 DNAJB11 EML2 NUAK2 HS3ST1 SKP2 CCNF IGFBP2 CKAP4 SYT12 STOX2 EGF DLX4 SLC9A1 SH3PXD2A CPEB2 SSBP3 MYH15 SOX4 XRCC2 ABCA5 PABPC4L ENTPD8 VAV3 MET CEACAM6 FAIM SLC25A1 KIF5B TBC1D16 SHROOM3 LAMC2 ABCB9 DLG5 NHERF1 SUMF1 CAPN8 ZNF618 EHBP1 SULT2B1 TRAF1 TNIK MKI67 CLIP4 LMNB1 GCNT1 CPNE5 CEP120 DLX2 TBL2 HDHD3 PTK2B UST PPM1K PCDH7 BARD1 NRP2 BMF PTPN3 TNFSF15 RBM4B ITGB6 GAL3ST4 ELOVL2 LRATD2 LMO3 TBX15 NEB SNAI1 FLNB POP1 TRIB3 PTPRH WNT5A CIMAP1C NR1D2 RYK KLF3 TUBA1C SERPINA6 ATP6V0E1 RGMB CROT NUDT4 ACHE ZNF493 FHOD3 ANXA3 SLC25A25 KCNV1 MMP17 CNP HBEGF EPN3 EN1 NAMPT RDH5 HIVEP1 NTRK2 ACAP2 PRRG4 KLF4 IRS2 HEXA HHLA2 MAP1LC3B DYNLL1 GALM NUCB2 KLHDC7A BMP3 ZNF770 RECQL4 NOS1AP GRIK2 DIP2C ERMP1 AIF1L RPA3 ARSJ HSPB8 PAQR8 SLC34A2 TNFSF10 C8orf34 TJP2 EMP1 PTPRO TPRA1 SERP1 SCHIP1 SETX CLEC16A EPB41L4B PTPRG ABCA1 TMEM182 PPARG SERPINF1 MB KCNJ15 OSMR AUH RBKS HIP1R SOX2 PGF EDARADD CREB5 NT5E ITPR1 DLGAP1 FOSB MICB OSGIN2 TMPO RCN1 UPP1 DNAJB9 PPL FN1 SPNS2 JAG1 MGAT4A STK24 CDH6 ACSL3 VTCN1 SEMA5A ITIH2 MTMR7 GPR132 RORA CDYL DNAJC10 TSPAN15 MICALL2 NGFR GFPT2 CYP51A1 SAMD4A TTBK2 B4GALT1 LRP12 AHNAK2 RHBDD1 NUAK1 KBTBD8 SLC22A15 RAB36 BLNK IDH1 SRP14 MBP NAALADL2 UBQLN1 ADAM28 MTFR1 GUCA2A LIF DLL1 RGL1 TPCN1 HES7 WSB1 DAP DCBLD2 RASSF10 GHITM OSBPL7 CALD1 AP2B1 CCNE1 ISOC1 HECW1 AMPD3 SLC9A2 DTD1 STK17A SLC10A5 KLF9 PPM1H PYGB SPRED2 SLMAP CAPN2 SOX13 GPR157 SLC5A11 OSR1 MCM5 BEST1 VIPR1 EHF TRPS1 FGF19 KIF2A DZIP3 MYOF PLXNA1 FCGBP KRT13 PTPN13 CAPN11 TCF12 INHBB CCL2 S100A2 CD55 MSL2 MTUS1 SLK ASRGL1 SH3BP4 FAM3C SPON1 MYO1B NPNT LOXL4 CP DGKD H1-0 NMD3 SLC16A3 ANXA9 PMFBP1 GRHL1 COL16A1 DAB2 PRDM16 PALM2AKAP2 RHPN2 BCAR3 TLR3 ZNF362 KLF11 TGFBI FRMPD2 SPATA17 SPATA12 APOLD1 COX16 ATP6V1C2 FBXL14 ELL ANO1 CYP2B6 TMEM45B NRM HSPA6 ITPRIP PHACTR2 ZYG11A GPRIN1 SMYD3 COL18A1 TIPARP SLC4A7 HSPB1 BANF1 RGS2 ZNF710 CHGA RAB26 CRIP2 MAP3K8 GCNT4 AGR2 CPLX2 FKBP4 MCF2L2 ZKSCAN2 MYCT1 ODC1 FAM131C PITX1 RPL22L1 CCDC40 TFPI HAAO RIMS2 SDK1 ESR1 RNFT1 EPHA2 ANKRD2 IGFBP4 SLC6A6 CNKSR3 POU2AF1 KITLG CSNK1G3 COL12A1 BMP7 ADRB2 CDCP1 NAGK KIF20B CALB1 LMCD1 DOCK9 KRT6B DCLK2 DNAH11 TTC17 HNF4A PLCG2 SULT1E1 SLC7A6 FERMT2 LMO7 ABCA12 RHOBTB3 MACF1 PNPLA7 BUB1B TMEM79 CTDSPL COG5 MYO18A LYPD1 VLDLR KRT8 BHLHE41 FAM107B CNOT1 IFT122 CILP CREB3L2 MTF1 NFKBIZ EEF1A1 EFNB2 MYO9A CLDN1 PPP2R2A LARP6 SPTBN1 INSIG2 SPC24 MICALL1 IL20RA ARL5B VILL EFNA1 HSPA1B HK1 SPOPL ELL2 TM4SF19 HAPSTR1 FBXO31 GRAMD1A C4orf36 UNC13C E2F8 ANKRD44 ACSL1 STOM B4GALNT3 TNPO1 C2orf76 DKK1 NANS LRBA ERRFI1 NBAS KLF13 GJB7 SKIL FXYD2 CADPS2 RNF157 TFRC PXDN CLIP1 ANKRD27 TBL1XR1 ATG7 SCARB1 OSBP ZRANB1 SAMD12 LYPD6B STMN1 ZNF703 PIERCE1 ZSCAN12 GLIS3 BACH2 PTPN12 ENC1 GLIS2 EIF3L FNDC3B MAN2A1 BCL6 FLRT2 TTC39A S100P ATP11B KPNA7 SIK1 SIPA1L2 HSD3B7 ECT2L PER2 SBF2 HMMR MAML2 STC2 KLK6 CLDN14 PAQR5 OCLN SCTR WWC2 SEMA3D E2F2 ESRP1 ATF6 BBOX1 SERPINA1 MYO1H QRICH2 GABRP GSTA2 MYL6 PPP1R9A TRAM2 ARHGAP29 ABCA4 CAB39 DEPDC7 MAP3K5 POMT2 CDH4 AFF1 APOH LHFPL2 NCEH1 MYO16 NRCAM MATN2 MGAT5 GRHL3 LFNG STX11 DNAH3 GRB14 ARL6IP1 C5AR1 ABCC11 TBC1D14 DYSF SLC16A7 CRIM1 BICD1 SYTL2 STRADA ZNF254 BCL2L1 PSD3 OLAH LSM3 NEDD4 CTDSP2 ITPRID2 C20orf144 ST6GALNAC1 DOK7 WSB2 DNAJA4 PKD1L2 CEBPG QNG1 PPARGC1B BCL9L CHST4 ANXA13 LCN2 COL22A1 MICAL2 B4GALNT2 GPR78 THBD LHX6 PRKCE ERN1 COL28A1 SIPA1L1 TPRG1 TRIB1 DOCK8 MAGI2 BRME1 MANF RABL3 TSEN15 RAB11FIP1 TMEM185B TUBA1B TXNDC11 BTC IYD OXSR1 SSR3 SLC45A1 BANK1 MYADM PLEKHG2 SHOC1 ASB1 PHLDA1 SLC31A1 HM13 ATP6V0D2 UNC5C ZWINT NDUFC2 CROCC BLTP3B KRT80 FAM47E GALNT6 LRRN2 CBLC SYVN1 TGM2 CEBPB NOB1 RTKN2 GULP1 SGMS2 MAML3 TBC1D2 SGK1 TMT1A SLCO4A1 EIF5 PYGL USPL1 FAM169A DPY19L1 STRA6 WNT9A PLEKHB1 KCNK1 GNB4 SPEF1 PDP1 CBX4 PLIN2 FRMD6 RPRD1A PIK3CB CD2AP SYCP2 AQP3 OSBPL2 SYT8 BCL11B JMJD7-PLA2G4B SLC38A1 CHN2 MLLT3 ZNF608 NSMAF DUSP1 N4BP1 WIPI1 KIF17 PER1 DENND4A PARP9 SLC1A4 ZFAND2A KRT18 CXXC5 LMO4 SETD7 FAM43A TMEM107 PSMB9 AGPAT2 MAFK BMP6 MAP2 PROS1 DZIP1L GPR107 SLC6A20 NEURL1B MPRIP AREG SYT2 CIDEC KLK14 MACROD2 KCNC3 RERGL SLC2A9 ANKRD55 SLC38A2 CCPG1 SERINC5 ZBTB10 SSR1 SLC16A4 GFOD1 GINS2 MFAP3 PLAAT2 DNM3 SH3TC2 ST3GAL3 SLC45A4 FRMD3 ARID3B ARMH1 SLC1A5 FOS KIF26B SNX24 MRC2 TC2N TTC39B NTN4 RECK COBLL1 ADAMTSL4 CHRM3 SDC1 PELO SPIRE1 MAPK6 USP25 CTH
